Paper: PMC9822106 (part 19 of 178)
Source: Rummagene, which extracts columns of genes from supplementary tables. Genes are given as human symbols even where the study used another organism, and not in the table's order.

Column: pcbi.1010761.s009.xlsx-Endo_GEMs-V1990
Genes (27): MAPDA, VMO1, KLHDC4, TTL, JAG2, URGCP, PXK, IER2, ANKHD1, TRIB1, DDX51, ZNF790, AREL1, ZNF7, ATF2, GZF1, DENND4C, ARIH2, PRMT2IP, MEF2A, DDX19A, FAM228B, UGDH, RNFT1, ALG13, BCL2L11, METTL3

Column: pcbi.1010761.s009.xlsx-Endo_GEMs-V1991
Genes (23): RGS16, KLC1, LTC4S, ZBTB48, NEK7, ZKSCAN8, AHNAK2, ZNF559, MAFB, SP140L, CEP290, ATXN2, PHC2, HTT, SHROOM1, CBR4, OLFM2, NUP153, ECHDC2, HSPA1B, RAD1, MPHOSPH9, CYTH3

Column: pcbi.1010761.s009.xlsx-Endo_GEMs-V1992
Genes (27): ZC3H18, RNF141, TIFA, TARBP1, SLC16A11, NRROS, APOLD1, ADA2, PRKCA, GSN, STC2, ZFP91, ZDHHC21, PIGM, LRRC28, TTC21B, NUDCD3, ATXN7L3B, ARL4C, PPP1R10, TUBGCP2, C19orf47, SPIN2B, C2orf42, PTGS1, RASGRP3, PPM1D

Column: pcbi.1010761.s009.xlsx-Endo_GEMs-V1993
Genes (26): MPP1, RSAD2, SPTLC2, DNAAF9, BORCS5, ZNF277, SETD2, PDE4D, YLPM1, NFE2L3, MFHAS1, AGO1, SPRR2D, TANGO6, NUP153, ICA1L, SNX14, OPA1, NBL1, FLT4, OCLN, PDE7A, ETV3, PSPC1, SUPV3L1, TUBB6

Column: pcbi.1010761.s009.xlsx-Endo_GEMs-V1994
Genes (28): FAM174B, GFOD1, STAM, CSNK1G3, MIA3, TBC1D9, CCDC71L, YTHDC2, RIGI, CDKN2AIP, VTI1A, GRHL1, CCDC50, TACC3, CSNK2A2, SLC33A1, TCIM, ZNF316, ANGPTL4, ZMYND8, ZNF783, ACOX1, HIP1, CUTC, TRIP12, LMO2, VPS9D1, HIC2

Column: pcbi.1010761.s009.xlsx-Endo_GEMs-V1995
Genes (27): POU3F1, DPYD, APOBEC3C, IPCEF1, HIPK1, SEC24A, ZNF121, RNPC3, TTYH3, ZNF432, OSBPL7, CNOT9, KIF20B, CNOT8, ADA, MXI1, PIK3C2B, TMEM33, CEMIP2, WDTC1, USP25, HGSNAT, CDK11A, ANKHD1, TRMT13, MED1, KIAA0513

Column: pcbi.1010761.s009.xlsx-Endo_GEMs-V1996
Genes (29): ORC4, TBX1, ALG12, RANBP9, SELENOO, ZFAND2A, TMLHE, RNF144B, TYMS, DLC1, PCYT1A, NT5C3A, PODXL, TBC1D19, LDLRAP1, CAMTA2, MAGIX, ZNF431, PRKD3, HERC2, FRAT2, EPM2AIP1, CPT1A, CBX4, LRBA, L3MBTL3, TNXB, DUSP1, TRIB2

Column: pcbi.1010761.s009.xlsx-Endo_GEMs-V1997
Genes (25): WDFY1, RFX1, APOM, CTSB, CYTH3, PRMT2IP, KDM6B, MRPL1, ADA2, ENDOV, AGFG1, XPO1, NR3C1, TRIM5, ZNF143, HSP90AA1, CIART, NFIL3, MIA3, RPS3, ITM2C, CLEC16A, DGCR8, ZNF16, IER2

Column: pcbi.1010761.s009.xlsx-Endo_GEMs-V1998
Genes (25): PCYT1A, TRIM66, TTLL3, TMTC1, LRRC37B, SDR39U1, ASGR1, ZNF335, HERC3, FADS3, MGST1, TMEM168, C11orf96, SEMA7A, GKAP1, APLN, RHBDF2, CHCHD6, CA5B, CHMP6, ARIH1, SOCS5, HPS4, PROSER1, AQR

Column: pcbi.1010761.s009.xlsx-Endo_GEMs-V1999
Genes (25): IL36RN, ZCCHC3, ARMC7, C1QTNF3, LRG1, LTB4R, PHC3, TUT7, REL, FAABTP, IPMK, ZBTB20, HMGCS1, DENND5A, ANO9, NPEPL1, FBN2, ARMCX4, CUL5, KBTBD7, ELK3, SERPINB9, THAP1, CALCRL, TCIM

Column: pcbi.1010761.s009.xlsx-Endo_GEMs-V2000
Genes (28): ATMIN, ARHGEF26, DENND4A, CENPT, SLC24A1, RIMKLB, APBB1, SF3B3, BAG3, NT5C2, SP3, PLCG1, BCL11A, IKBKB, RNF4, KAT6B, ZAP70, GALNT2, FNDC3B, TMEM120A, AKTIP, RAB30, CUL4A, CTLA4, NIBAN2, RPAP2, LAMB3, UBA7

Column: pcbi.1010761.s009.xlsx-Endo_GEMs-V2001
Genes (28): NPC2, ITCH, PABPC3, BMI1, TMEM164, SLC2A4RG, CCDC174, ZKSCAN1, RBM43, PTPRE, SGSM3, SLFN13, ZNF266, POLI, CEPT1, PALM, DENND10, FLOT2, AARSD1, XPO1, HSPA1B, TTC33, KLHL9, ESAM, BTG2, ZNF397, SNIP1, ABR

Column: pcbi.1010761.s009.xlsx-Endo_GEMs-V2002
Genes (27): ARMH3, FBLN1, ARHGEF40, TRIM39, ANO6, GNB4, S100A14, C1GALT1, ZNF875, KCTD2, SAT1, CMIP, NOL12, STAG1, TBC1D31, IPCEF1, PALMD, PEAR1, UBR3, ING1, VPS54, DUSP6, BRD1, GOLGA8Q, CLASP1, PPM1F, RCOR3

Column: pcbi.1010761.s009.xlsx-Endo_GEMs-V2003
Genes (26): JAK3, ARIH1, CHORDC1, AMN1, LSR, TMEM131, SFN, FRY, CEP290, ATP6V1E2, RAB11FIP2, SUSD6, ASF1A, COA6, PF4, AKT3, P4HTM, LCORL, SNX18, LGALS3BP, GNS, ZCCHC7, KIZ, TLNRD1, PLK2, RGS3

Column: pcbi.1010761.s009.xlsx-Endo_GEMs-V2004
Genes (25): SMAD3, COL8A1, RNF141, CCDC152, LMNB1, RBM27, DIABLO, KLRG1, MAN2B2, ZMYND8, GLT1D1, FBXO34, MIA2, HIP1R, ZFYVE16, BNIP3, PRRT2, SRGAP2C, SENP5, ATG16L2, ZBTB4, FAXDC2, GKAP1, PI3, ZNF431

Column: pcbi.1010761.s009.xlsx-Endo_GEMs-V2005
Genes (27): PRPS1, ZNF277, MED29, SMCO4, METAP1D, GDAP2, MAP3K7CL, MX1, DAGLB, SLMAP, PDE7B, BRD10, CDKN1A, NAIF1, ABCA7, CSRP2, CHST15, TBCD, ZNF773, POLR3A, ZBTB48, SPATA13, H3-5, ATP2B1, SFSWAP, TRMO, KDM2B

Column: pcbi.1010761.s009.xlsx-Endo_GEMs-V2006
Genes (28): XAB2, SCLT1, AP1G1, SLC2A4RG, MAVS, GLIPR2, KMT5B, PIM2, ARMH3, MAPDA, PNP, PLPP1, SPTLC2, TCF7, SP2, ECE1, TPK1, ZNF606, ERO1B, WDTC1, EXD3, ZNF783, CCDC97, ALG11, SPRR1B, PTGER2, RCOR3, STK38L

Column: pcbi.1010761.s009.xlsx-Endo_GEMs-V2007
Genes (27): DPP8, S100A9, VPS52, B3GNT5, FAM110D, ARMC5, BTG2, MVB12B, C5AR2, HMGCS1, MORC3, MARCKS, RALGDS, MAP1B, RIPK2, CD200, LATS1, NCF2, RAB2B, TUBGCP6, AP4S1, MBD5, RELCH, NUP43, TMEM127, BRAF, DHFR2

Column: pcbi.1010761.s009.xlsx-Endo_GEMs-V2008
Genes (26): ACSF3, ZNF638, EPHA2, ICOSLG, FAM221A, RALGPS2, DMXL1, BACE2, MIOS, IGFBP6, STX1A, TMEM260, PRSS8, ANKRD36B, JADE1, SETD5, FBXL4, PARP12, TRAPPC8, CD55, NHSL2, CCDC88B, DENND6A, SLC35E3, TSLIG3C, NEK4

Column: pcbi.1010761.s009.xlsx-Endo_GEMs-V2009
Genes (25): MYL5, C6orf136, XPO4, GALK2, AGFG1, ZNF385D, NADSYN1, XPC, RRAGB, ZNF721, RALGAPB, PRPF39, RFFL, LSM14B, TBC1D15, YTHDC2, CXCL8, TRIM39, TRAPPC2, ZC3H7A, HS3ST1, ZNF624, KIAA0513, MCPH1, LPCAT1

Column: pcbi.1010761.s009.xlsx-Endo_GEMs-V2010
Genes (25): DENND6B, LMBR1L, TMEM204, RNF103, PUM2, DRC8, GPAT3, GSN, PEX39, NUP160, GNG7, KRT5, DDHD2, PEX1, TNFSF12, LFNG, TRPM2, LPAR6, TRIM21, ADCY4, SCYL2, DGLUCY, ZNF430, BCL2, MAN2A2

Column: pcbi.1010761.s009.xlsx-Endo_GEMs-V2011
Genes (27): PSPC1, PCID2, ZNF142, TMEM41B, IL18R1, ADCK1, PYROXD1, SLFN12, NAIF1, TM4SF18, GPCPD1, POLR2M, TTBK2, S100A14, NPAT, ATP13A3, ASB8, FBXL4, APOOL, AKAP8L, POLR1F, BAMBI, RASA2, NID1, ZNF282, SPIN2B, LGALS1

Column: pcbi.1010761.s009.xlsx-Endo_GEMs-V2012
Genes (26): SLFN11, WASHC2C, SMAD1, ATG2A, TM4SF18, SULF1, SLC37A3, ACAT1, KLF2, IER2, NFX1, USF3, USP24, NFATC2IP, IP6K1, WHAMM, STRIP1, LCOR, DAB2, PDP2, KLHL12, NCOA7, USP11, PARP6, MVB12B, SIRT1

Column: pcbi.1010761.s009.xlsx-Endo_GEMs-V2013
Genes (26): BBIP1, IGF2R, SPIB, LSM14B, ZNF654, KIAA0319L, NECTIN2, ZFYVE16, CLMN, SH2D3C, C11orf96, ADPRM, ISG20L2, TMEM88, VPS36, CUL4A, YPEL2, HEATR5B, VPS53, UIMC1, LY6G5C, COG3, CXCL11, SCGB3A1, ZNF407, ORC2

Column: pcbi.1010761.s009.xlsx-Endo_GEMs-V2014
Genes (24): ATXN1L, TRMT10B, NGLY1, DAPK1, MIDEAS, ESYT2, RNFT1, REL, TLK1, ETFDH, SNAP47, PDLIM4, DISC1, ANKRD44, BMI1, SLC24A1, NVL, GGT1, TIMP1, SAMD1, PATZ1, NSUN3, TTF1, GMEB1

Column: pcbi.1010761.s009.xlsx-Endo_GEMs-V2015
Genes (27): CFP, NEIL2, PARP10, FAS, NACA2, SLC35E1, KCTD20, GPHRB, FMR1, DENND3, HSPG2, MAPK8IP3, USP36, IREB2, FUT8, SPATA13, LIPA, EMSY, FSD1, TRAPPC2, SLF1, CSF1, STAB1, MIDEAS, BBS2, CLN8, ATXN2

Column: pcbi.1010761.s009.xlsx-Endo_GEMs-V2016
Genes (27): EP300, WHAMM, HEG1, SLC25A26, ATMIN, PDS5A, PGD, TM4SF18, UACA, SLC25A20, ZMYM5, AEBP2, ABHD14A, SCAF8, NNT, CCDC102B, BST1, PIK3CA, GPR15LG, ZNF77, TMEM80, TCP11L2, RNF168, CNNM3, UBLCP1, F8A1, DUSP28

Column: pcbi.1010761.s009.xlsx-Endo_GEMs-V2017
Genes (27): LEMD3, GTF3C1, ATF7IP, BIRC3, KMT5B, HERC4, INAFM2, FAM76A, PCNX1, SRRT, NAA30, TNC, TUBA1A, TBC1D10B, ALG13, POU2AF1, SS18L1, PPP3R1, TBC1D19, SLCO4A1, FAM110A, TPSB2, C2orf76, FLOT2, ADAM17, RBM43, ME2

Column: pcbi.1010761.s009.xlsx-Endo_GEMs-V2018
Genes (28): PDE7B, TUBD1, C1orf174, RNF38, MGP, OLFML2A, SENP5, UBXN2B, EHBP1L1, HSPB8, CWC22, EED, MPP1, DPT, HUS1B, BRD1, ZNF799, RGP1, TFPI2, ANKAR, HELQ, ARSD, IFI44L, MATN3, CLEC16A, ZNF212, CTSZ, HEXIM1

Column: pcbi.1010761.s009.xlsx-Endo_GEMs-V2019
Genes (27): ZKSCAN1, ZBED6, EPAS1, ARFGEF1, PPP1R3B, TNKS2, SH3TC1, ACOT7, TCIM, TMEM131L, CORO1C, TCEAL9, FBXO48, ANKS3, ORC2, PATJ, ANKHD1, CENATAC, FOXN2, N4BP3, DGKQ, NAB1, WDR59, USP12, YPEL1, CEP162, RDH5

Column: pcbi.1010761.s009.xlsx-Endo_GEMs-V2020
Genes (28): ZNF414, NBPF20, THRA, HEATR3, CPSF2, ACSL4, MFAP4, EMILIN1, SRBD1, NKRF, NEO1, ARL14EP, PDCD1, ABCD4, SLC39A10, BLOC1S6, NUP50, TCAF2, HSPH1, NFX1, CXorf38, SOCS3, CBLL1, FRS3, CTSD, ICA1L, C2orf68, TUBA1B

Column: pcbi.1010761.s009.xlsx-Endo_GEMs-V2021
Genes (28): ANGPTL2, CDK13, NPIPB5, FOSB, CALML5, SLC30A4, ZNF292, TNKS2, TMEM87B, LYRM1, CHRNE, CREB3L2, MAPDA, TIMP2, GPCPD1, METTL3, SLK, GTF2B, KDM3A, TINAGL1, PTPRN2, PGAP3, NABP1, EP300, DCTN4, RAB5B, PASK, IL23A

Column: pcbi.1010761.s009.xlsx-Endo_GEMs-V2022
Genes (28): PLCE1, MGLL, PXDN, C2orf42, HELB, NFX1, NBPF15, LRP3, RNF169, FHOD1, STK32C, APOL2, BLTP1, ZNF814, ATG9A, PHACTR1, FBXL4, ZYG11B, ZNF200, GOLGB1, PDS5B, MFGE8, RBM34, SNTB2, THRA, MLH3, PATL1, RAB24

Column: pcbi.1010761.s009.xlsx-Endo_GEMs-V2023
Genes (26): TMEM273, SPHK2, NOL12, USE1, CCDC186, ITPKB, DNAAF2, TXNDC16, USP10, NGDN, ZFYVE27, KIAA2013, RLF, GPM6B, C2, ZNF267, ATP6V0A1, EHF, SENP3, MPV17L, ANKZF1, TAMALIN, COG2, IPO8, ZNF394, CNKSR3

Column: pcbi.1010761.s009.xlsx-Endo_GEMs-V2024
Genes (24): USP33, ITPRIP, PRRC2B, HIPK2, ALG11, FAM193B, SCAPER, BMPR2, H2BC5, HES1, GPRIN3, PRMT2IP, TGFBR1, CCDC82, TOR1AIP1, CRY1, RDH13, RP9, NXPE3, LIM2, ZNF136, CPEB3, DYSF, CLSTN3

Column: pcbi.1010761.s009.xlsx-Endo_GEMs-V2025
Genes (28): MYO15B, CDC42EP3, PIAS2, CIPC, ABL2, GTF2B, CDCA7, SLC12A6, ZCCHC24, SPMIP8, THY1, COL1A1, PLIN2, ATG2B, MCTP1, SLC25A40, MCOLN1, CMIP, PIKFYVE, FCF1, HINFP, ARRDC2, ERAP1, CHD8, TMEM88, KBTBD2, KIF22, PKIG

Column: pcbi.1010761.s009.xlsx-Endo_GEMs-V2026
Genes (27): RHOJ, CCDC82, SLC16A7, MTA2, YY1AP1, PRDM15, ANKZF1, MAST3, FAABTP, PHTF2, METTL15, PIF1, CNOT8, EP400, SUPT20H, CPSF2, DPF2, CMC1, QTMAN, CRTC3, CEBPB, CATSPER2, P4HA1, TSLIG2, TBC1D24, PLIN2, MICAL3

Column: pcbi.1010761.s009.xlsx-Endo_GEMs-V2027
Genes (29): DYRK1B, TTBK2, ST8SIA4, TRIM11, EFHC1, PPP1R9B, ERO1B, C2orf42, ZNF117, CKS2, CGAS, IL13RA2, TRIP12, CLEC11A, ATF1, ITPRID2, HAUS3, TRIM59, SYNC, GARRE1, MED16, COQ7, TRANK1, CYB5D2, VCAN, ZNF181, MGST2, UIMC1, MAP3K7CL

Column: pcbi.1010761.s009.xlsx-Endo_GEMs-V2028
Genes (26): ERCC6, ASF1A, TMEM209, TRIM35, ZNF721, ARL8A, HBA1, NREP, ANKS3, RASGEF1B, AHI1, LEAP2, EAF2, ZNF273, FCHO1, TCTA, C6orf136, PBX2, CPEB3, KDM3A, ING3, USP38, C1orf56, ZDHHC18, GCHFR, ARPIN

Column: pcbi.1010761.s009.xlsx-Endo_GEMs-V2029
Genes (27): REC8, LRIF1, MLLT3, ZNF566, PRPF39, APCDD1, TACC3, SDR39U1, PLAUR, INPP4A, TCP11L2, NAPEPLD, PAQR8, LTA, DDHD2, NUMA1, ZNF302, MTG1, RAB30, APOLD1, TUT1, SAMD8, ZNF33A, ZNF234, GARIN2, SMC1A, TANGO2

Column: pcbi.1010761.s009.xlsx-Endo_GEMs-V2030
Genes (27): MVB12B, ZNF707, MED13, FAM193A, AKTIP, NCOA4, CUL4B, CCDC97, TRAPPC8, ZNF37A, NOD2, EBLN2, ZNF865, AMT, IGFBP4, PPP1R3D, SMURF2, ZZEF1, CDKN1C, PRKAR2B, TTF1, PLOD2, TMEM255B, PANK2, POLH, CRY1, GPR65

Column: pcbi.1010761.s009.xlsx-Endo_GEMs-V2031
Genes (28): PARP4, KLHDC10, SMNDC1, MAPRE2, GSR, DCAF5, WDFY3, LSM14B, ZNF677, ZZEF1, GSAP, GOLM2, GSN, MLYCD, ZNF329, CALCRL, IL17RA, PCYT1A, RCAN2, ZSCAN18, SPARCL1, OSBPL11, EDN1, FHL3, SPNS3, CPEB4, CCN1, STAT5B

Column: pcbi.1010761.s009.xlsx-Endo_GEMs-V2032
Genes (26): ARFGEF1, SULT2B1, ZBTB20, BAHD1, PIGB, MED29, ZNF605, S100A6, TRRAP, TAL1, NLRP1, PDE12, ZNF540, ATR, ZNF7, GOLGB1, NFYA, NRL, POLL, LARP4B, ATF1, TBP, ZNF611, NUDT19, CATSPER2, ANKRD55

Column: pcbi.1010761.s009.xlsx-Endo_GEMs-V2033
Genes (28): PHC3, PARP4, CRLF3, MAP3K10, TRIM4, LRRC58, ZDHHC20, ARL17B, REXO1, CDC42EP3, HELZ, SGMS2, FBXL4, ZBTB40, ANKRD13A, DBF4B, CNNM3, PDK4, PSCA, FGR, CCNG2, PPP1R12C, PKN2, RB1, GOLPH3, BCL11A, PLCG1, PHACTR1

Column: pcbi.1010761.s009.xlsx-Endo_GEMs-V2034
Genes (26): PUM2, FABP4, ASXL2, MRPL53, NFAT5, ARHGAP1, SLC25A20, PSD4, NUDT17, ZSCAN5A, LMCD1, CXXC1, ATP10A, CHKB, OPN3, AP1AR, PDZK1IP1, BLTP3A, CASD1, ZBTB24, TMEM87B, NAAA, HEG1, TSHZ3, PDE2A, CAVIN1

Column: pcbi.1010761.s009.xlsx-Endo_GEMs-V2035
Genes (24): LENG8, KLF2, NUPR1, RAPGEF1, KDM7A, MAP7D3, CCNK, SPTLC2, RABL2A, KRT17, PPP4R3B, RPS6KA4, GPRC5A, HSDL1, OTUD1, HTRA3, TMEM167B, ZFP90, ELL, TGFBR1, TAF4, DENND1A, IRF9, UBXN7

Column: pcbi.1010761.s009.xlsx-Endo_GEMs-V2036
Genes (26): PIK3R1, TGFBR3, F3, BLTP1, KPNA6, MED23, WRN, POFUT2, CPM, DNAJB1, U2AF1L4, RHOJ, APP, ATP6V1B2, BLOC1S6, GTF2H2C, PROCA1, SHLD2, FNDC3B, FUCA1, SLMAP, MRPL10, NCK2, PPIF, GRK5, CTCF

Column: pcbi.1010761.s009.xlsx-Endo_GEMs-V2037
Genes (26): SLC36A4, PRELP, SLC39A9, SRD5A3, DENND10, MPP1, PBX3, ADAMTS6, UHRF2, PODXL, MID1IP1, CXXC5, PRR14, SLX4, CPQ, FAM193B, IL6ST, EHMT2, IGSF8, SMAD1, CEP170, CDK5RAP1, FLVCR1, ZNF552, ZNF785, NR2F1

Column: pcbi.1010761.s009.xlsx-Endo_GEMs-V2038
Genes (28): RIC3, NISCH, CDK11A, CAPRIN2, RNF19B, TDRD3, XRN1, BAHD1, AFTPH, SLC35E1, GPCPD1, ZXDC, MCPH1, CEP85L, TBC1D25, ABHD17A, IP6K1, QTMAN, LMNB1, SIDT2, ZNF582, OAS1, INPPL1, MTG1, DLG1, IREB2, ZNF605, PANK4

Column: pcbi.1010761.s009.xlsx-Endo_GEMs-V2039
Genes (25): ASRGL1, GATAD1, ACTL8, ARIH1, AKAP17A, BRSK1, APOBEC3C, SLC35A1, CLSTN3, PECAM1, ARL8A, CCN2, TAF1, MGLL, PBX3, LZTR1, C9orf72, OTUD3, TCF4, RRP12, HTT, ICAM1, TSC1, EML4, ARHGAP35

Column: pcbi.1010761.s009.xlsx-Endo_GEMs-V2040
Genes (26): IFIT3, CLN3, DTX3, COG1, TM4SF18, ATG2A, TAL1, ZNF800, CCDC28A, KANK3, ENGASE, ORC2, MTMR9, CPSF2, LRP2BP, USP9Y, PHTF1, LDLRAP1, HELZ2, SP3, RNF157, SMAD4, MX1, KLHL36, PLCG2, RAB4B

Column: pcbi.1010761.s009.xlsx-Endo_GEMs-V2041
Genes (29): PXK, MAGEE1, PATL1, BNIP3, ZNF875, STX3, IL6ST, SEL1L, METTL16, RGS16, CXorf38, VPS50, RAB2B, GOLM2, RUNX1T1, ZSCAN25, LAYN, NSF, CXCL6, CXCL14, GNLY, SOAT1, BRD1, AZI2, REV3L, PPP1R10, TSC22D1, FHOD1, PHTF1

Column: pcbi.1010761.s009.xlsx-Endo_GEMs-V2042
Genes (28): THUMPD1, ATF2, LRIG2, NPEPPS, NR2C1, C2CD2L, COXFA4L3, DHX37, DDX39B, ARHGAP27, LAMB1, MCM3, ST6GALNAC6, HILPDA, TSLIG3B, SCAF8, MAPK11, PEX39, INTS15, RPGR, CUL5, ACE, BMPR2, ABCD1, ENC1, MSLN, ZSCAN9, ZBED6

Column: pcbi.1010761.s009.xlsx-Endo_GEMs-V2043
Genes (26): HMGCS1, TPK1, RAPGEF1, HEXIM1, NUDT19, PHLDA1, VTI1A, PCDH12, SPON2, CCDC9, CAPG, S100A9, SUN1, LMCD1, TAB3, PNPT1, ZBTB38, GATAD1, IL6, OPA1, PLCE1, TIAM1, ZNF654, NUP214, PI4KA, ZNF407

Column: pcbi.1010761.s009.xlsx-Endo_GEMs-V2044
Genes (27): AFF1, GTPBP2, NUDT7, FRAT2, ZNF26, ARL8A, KIAA0319L, UBA7, RIPK3, DUSP23, BLTP3B, NR2F2, TUT7, TNFSF12, FGFR1, PPP1R12B, TOR1AIP2, CARF, TPPP3, FGFBP3, FAM193A, RLF, ZMIZ1, ID3, NOL12, PHACTR4, INTS6L

Column: pcbi.1010761.s009.xlsx-Endo_GEMs-V2045
Genes (27): GPATCH1, ZNF680, CSKMT, BMF, CSTB, TNRC6C, BACH2, SYNM, HNMT, TUBGCP4, LIMK1, CDK12, ZNF559, PRCP, MKI67, RNF122, PEAR1, PTGS2, TIE1, KLF2, TAF1C, HMG20A, PTPRG, HACE1, PPP1R35, KIAA1143, EPS15L1

Column: pcbi.1010761.s009.xlsx-Endo_GEMs-V2046
Genes (27): RAD54L2, TMEM273, ZNF880, TSC2, KCTD12, TMCC1, USF3, HYCC1, IL26, ANKRD52, HEY1, SCAF8, ACSM3, POLM, OAS1, MTMR11, ADGRG1, VPS33B, DGCR2, SPP1, ZNF43, TIMP3, DZIP3, HIP1, PHC1, KDM4B, CPEB3

Column: pcbi.1010761.s009.xlsx-Endo_GEMs-V2047
Genes (27): STMN3, CUL5, ADIRF, MYL5, POFUT2, HDDC3, ITGA6, DENND4C, SHROOM1, MED29, KLF5, ZNF548, PCID2, ARID1B, MT2A, RAB2B, AKAP10, MADD, RASA1, AFTPH, CMTR1, ZNF148, VAMP4, PPP1R3B, HEXD, IER2, CD93

Column: pcbi.1010761.s009.xlsx-Endo_GEMs-V2048
Genes (26): SLC2A11, TNNT1, ZFYVE27, AGK, SESN2, SLC4A8, PRR14, CTBS, ICAM1, ATXN2L, AKAP7, MSR1, CNTNAP3B, GLYR1, GLE1, MYO6, XPA, IFI6, CITED2, PIK3C3, DUSP18, CARNMT1, CENATAC, MCRIP2, COX7A1, C5orf22

Column: pcbi.1010761.s009.xlsx-Endo_GEMs-V2049
Genes (24): TOGARAM1, CREB3L2, TSHZ3, KLHL3, NR1D2, SHROOM4, MTMR4, AP4E1, TNFRSF25, NEK7, NAB1, U2AF1, CAMK2G, POLK, ARHGAP12, FHIP2B, PDZD8, DUS2, ATP8B2, MIA3, RGS13, THADA, FUOM, SNX14

Column: pcbi.1010761.s009.xlsx-Endo_GEMs-V2050
Genes (25): ZBTB33, PCNA, OTUD7B, ANKRD52, TRAPPC11, HMGB2, KDM2B, ZNF562, MED13, ATOSA, TDRD7, IL24, LRP3, IGFBP7, ETFBKMT, STK24, VPS13A, WDTC1, COL3A1, SMAD5, VPS13D, RNF38, C1orf56, SMNDC1, XKR8

Column: pcbi.1010761.s009.xlsx-Endo_GEMs-V2051
Genes (27): ZNF567, ANXA1, IL12RB1, CARNMT1, ANKRD36B, OASL, TRIM11, CHCHD6, TNFRSF12A, ANKH, PCYT1A, PPP6R1, MTMR9, PHKG1, TAF6L, CMPK2, GABARAPL1, FOXK1, ZNF785, PURA, KLF9, ATF3, TIMP2, CD9, DFFB, SLC35E2B, POLM

Column: pcbi.1010761.s009.xlsx-Endo_GEMs-V2052
Genes (27): ZNF500, TPRN, NOL9, EGR3, ADGRF5, PGGT1B, PPBP, ZBTB25, COQ10A, SGSH, CMTM4, TBL1X, EXOC6, SAMD9L, EPM2AIP1, EPHA2, TTC32, ATP13A3, CWF19L1, PPP2R5E, KDM1B, NFKB1, UBE2V1, SNX27, LAMA4, KLHL18, SELP

Column: pcbi.1010761.s009.xlsx-Endo_GEMs-V2053
Genes (26): SETX, ZSWIM8, MARK2, ZNF440, CASC3, GPNMB, CNNM2, NRP2, PELI3, APH1B, ANKRD13A, VPS11, PLEKHM1, NDOR1, GNPAT, NISCH, EBF1, CLASP1, BCL2L11, AKAP7, ZSCAN5A, PUM1, HELLS, PRMT7, SNX29, LTB4R

Column: pcbi.1010761.s009.xlsx-Endo_GEMs-V2054
Genes (26): DPYSL2, PDLIM1, ZFYVE16, PWWP2A, ADM, ZNF100, RCBTB2, EVI5, MYL9, SAP30, SGMS1, ZNF652, CLU, CKLF, THY1, IFIT1, DIPK2B, MAP3K8, PDP1, CPEB2, ACSL4, KRT14, ZSCAN16, HERC5, SGK3, RHOBTB3

Column: pcbi.1010761.s009.xlsx-Endo_GEMs-V2055
Genes (24): USP49, METTL22, ZC3H18, SUCO, KIAA0232, STMN1, RETN, ZNF395, MAP3K1, ANXA3, EAF1, CXCL12, DLG1, FSAF1, KLHL3, ATG16L1, SUGP2, CNN3, ELK4, CC2D1A, ABR, ACSF3, ADA2, PABIR2

Column: pcbi.1010761.s009.xlsx-Endo_GEMs-V2056
Genes (27): RUNDC1, DCP1B, STMN1, PABIR2, RTP4, SIPA1L3, SETD1A, YTHDF3, LTF, ATAD2, THAP5, DRC8, CHRNB1, SLC2A4RG, CYB5D1, HDDC3, MAN1A1, SNX18, FBXO46, MOSPD2, ABL2, S100A6, SKIC3, WDR73, ZNF585B, LMTK2, ZIK1

Column: pcbi.1010761.s009.xlsx-Endo_GEMs-V2057
Genes (26): ENO3, RAB24, PPIP5K2, RAPGEF2, TTYH3, ZNF230, ZNF638, FAM193A, TTLL4, TRMT10C, CDK10, CEP78, OSBPL10, CARS2, PHC1, ATP6V1B2, FHL3, NUP153, CDH5, EDN1, UVSSA, ALG12, DGKQ, CWC25, CA13, ANGPTL2

Column: pcbi.1010761.s009.xlsx-Endo_GEMs-V2058
Genes (25): TUBGCP5, ZKSCAN8, CD24, NOMO1, INAFM1, ANKRD13A, ZNF320, HEY1, COG1, NBN, C1orf54, UNC119, ETFDH, DYRK1A, TTC39B, SMAD1, LPAR6, PTCH2, RASA1, TUBB, VPS13A, LRCH3, ZNF700, SPG11, MICAL1

Column: pcbi.1010761.s009.xlsx-Endo_GEMs-V2059
Genes (27): HERC4, CRISPLD2, COG5, SNAPC4, SPP1, ERRFI1, UBR1, BTG2, INTS15, ARHGEF26, SCAPER, ZNF224, AHI1, ZBTB18, LPGAT1, DAB2, CABIN1, NUP58, CSTB, TFF3, SELENOP, CASD1, ESCO1, MMP19, ARHGEF11, PTCD3, ERCC5

Column: pcbi.1010761.s009.xlsx-Endo_GEMs-V2060
Genes (27): ZNF514, DAPK2, PROSER1, ARAP3, TNK2, TNFRSF11B, FANK1, MICAL3, METTL4, TNRC18, GEMIN7, ARRB1, TFE3, ETFDH, ZRSR2, CSF2RB, ATR, CSNK2A2, SYNE3, RDH11, PDLIM1, H1-2, CCDC30, CEP295, ZDHHC17, LIG4, ZNF790

Column: pcbi.1010761.s009.xlsx-Endo_GEMs-V2061
Genes (26): SENP5, VWA1, ACSL1, TRUB1, CSF2, IL6, SLC60A2, DISC1, ARHGEF9, CDK11B, CXADR, ZNF253, ARHGAP18, SPATA2L, ACLY, ALG11, ABHD5, NEIL1, ZNF626, ANKZF1, PLCG2, ANKMY1, ATG13, C2CD3, ARPIN, TMEM60

Column: pcbi.1010761.s009.xlsx-Endo_GEMs-V2062
Genes (26): NFYA, ZNF502, MAPRE2, ACTL8, NR1D2, DHX38, DPYD, XPA, VWF, SHLD1, COP1, ZBED6, RAMP2, AGO3, APCDD1, LRRC8D, ASNSD1, ACSS1, ATP11B, SPATA2L, TAPBPL, TP53INP1, TMEM127, ZNF8, TBC1D5, SCLT1

Column: pcbi.1010761.s009.xlsx-Endo_GEMs-V2063
Genes (28): S100A16, UBXN7, SLMAP, RAB30, APH1B, FHIT, TMCO6, LPCAT4, SYTL3, ZYG11B, TUBGCP6, F2R, MED13, FNDC3B, TMEM255B, RGP1, XPO6, ZNF84, ZNFX1, PHF21A, KRT19, ARFGEF1, COG8, BCL2, GPM6B, ZNF562, TTC31, CAVIN3

Column: pcbi.1010761.s009.xlsx-Endo_GEMs-V2064
Genes (23): SCYL2, ARHGEF6, ZNF345, RC3H1, BRD9, HOXD8, ANKRD28, NFAT5, SPI1, TMEM140, ZBTB2, ZHX3, ZMYM5, TRAPPC14, LEAP2, NPIPB5, DIS3L2, RASA1, GDF10, SIDT2, GPAT4, HIVEP2, DCAF1

Column: pcbi.1010761.s009.xlsx-Endo_GEMs-V2065
Genes (29): NEDD9, NR1D2, NKAPD1, SEC24D, ZNF808, STRN4, SPRR2E, TAF6L, ZBTB44, TSPYL2, ZNF362, ACTR3B, EMP1, SERP2, LEF1, IL2RA, TENT4B, SIN3A, SP4, PIAS3, CKS2, ABHD14A, MCM7, NSMAF, KIF5C, ATXN7L3B, MTM1, FHOD1, SRGAP2C

Column: pcbi.1010761.s009.xlsx-Endo_GEMs-V2066
Genes (24): SHLD1, INTS1, SDE2, IGFBP4, SLC16A3, RRN3, SYNE1, AP1AR, CHUK, UNC119, NBR1, VHL, NEDD9, ADAM17, SAMD9L, ZNF546, OAS1, LTO1, ZNF577, PPP1R21, ARHGAP1, ANKRD27, SPTY2D1, TSC22D2

Column: pcbi.1010761.s009.xlsx-Endo_GEMs-V2067
Genes (29): TRIB1, CCDC18, ZSCAN25, MYO5A, GSK3B, FCSK, PLTP, STRBP, TXN, ADPRH, UBR1, HIPK3, LAMA4, ASPSCR1, TFF3, ERN1, ZNF836, UBR5, CENPT, TMLHE, ZNF692, PRR5, PHLDA1, EFR3A, FAR2, ACSL4, RAPGEF1, PABIR2, INSIG1

Column: pcbi.1010761.s009.xlsx-Endo_GEMs-V2068
Genes (24): ZFHX3, ANKRD27, CLOCK, SERTAD3, RNF141, DMAC2L, TYK2, TBC1D20, CRCP, RNF24, PHKB, FNDC3A, DBT, TMEM209, TENT2, FCGR2A, SLC12A6, MAPK14, KCTD12, PTGR3, PEX6, ANKRD36B, SLC20A1, KAT6B

Column: pcbi.1010761.s009.xlsx-Endo_GEMs-V2069
Genes (27): UBE2G2, RAB13, SLC23A2, SFRP1, ERN1, FKRP, SGK1, CTSL, WASHC2C, CENPW, LRBA, YY2, ZNF273, MYO5A, ZNF280D, ME2, APOL3, HSPA1A, ZNF347, BLTP1, HAUS2, PAN3, AGO1, GATAD2B, SLC5A3, IGFBP7, GADD45B

Column: pcbi.1010761.s009.xlsx-Endo_GEMs-V2070
Genes (27): CUL4B, SPTBN1, ITPR2, DOCK5, TPM2, AMMECR1, UBR3, SMURF2, FCHSD2, GGT5, WDSUB1, KDM6B, UBA7, SERTAD3, KRI1, ZNF792, FAM111A, CYRIA, ZNF880, EP300, ASPHD2, KLHDC4, CLASRP, LRRC37B, ST3GAL2, ATP13A3, SF3A1

Column: pcbi.1010761.s009.xlsx-Endo_GEMs-V2071
Genes (25): ANKRD37, VAMP4, CMTR2, GTF3C1, DGCR8, USP25, IRF2BPL, SDC4, CALML5, TCF7, C2CD5, INHBA, SIN3A, ZNF350, NOMO1, MICU2, MRPS31, SMG6, CXCL10, KIAA0586, RIGI, FGR, RCOR3, F2RL3, ZNF230

Column: pcbi.1010761.s009.xlsx-Endo_GEMs-V2072
Genes (28): INAFM2, MEF2A, RARRES2, EXOC6, NICN1, TMEM273, HEG1, TADA2B, C1orf56, CEP162, ASTE1, ARL4A, MAPKAPK2, ICA1, RAP2C, TLR4, DNASE1, H4C16, FAM193A, ZNF426, CNOT8, NUP50, FCGR2A, ELK4, PPM1D, PAQR3, GON4L, DNAJA4

Column: pcbi.1010761.s009.xlsx-Endo_GEMs-V2073
Genes (28): ASPHD2, SOCS2, CARS2, ZCCHC3, CYP27A1, PATZ1, PIGG, PCSK1N, PPP2R5A, KMT2B, CTSD, INTS8, OSGIN2, ZNHIT6, PREPL, SLC25A24, NHSL2, GPALPP1, SLC38A9, ANKZF1, CHRNE, FBXW11, SFXN3, ASS1, METRNL, IGSF8, H1-2, USP22

Column: pcbi.1010761.s009.xlsx-Endo_GEMs-V2074
Genes (26): AGPAT3, TSPAN7, EMP1, TACSTD2, CPEB2, RPS6KA3, ACAP3, CCDC71L, NNT, PNPLA2, RNF103, ORMDL3, CBLB, SYS1, AMMECR1, PPP1R12B, SGTB, CCDC32, TMEM62, FAM193B, RIN3, TCHP, GABARAPL1, PIK3CB, GRK5, CWC25

Column: pcbi.1010761.s009.xlsx-Endo_GEMs-V2075
Genes (27): OTUD7B, AGL, MTF1, SGSH, YBEY, NRP2, MTUS1, PDGFB, DGCR8, HEMK1, TULP4, ZNF800, LYPLAL1, CAV2, DCUN1D1, GAK, FHL3, VWA1, POLK, MED29, FBXL4, JAM2, AGO2, VCL, ZNF44, MAST3, HSPH1

Column: pcbi.1010761.s009.xlsx-Endo_GEMs-V2076
Genes (26): RDH11, IRF7, SETD4, ACE, ZNF91, PXN, DTX3L, BRD10, TP53INP1, CCP110, CEP85L, SECISBP2L, RASA1, SORT1, HYCC1, SACM1L, ASB8, ZBTB40, ZNF525, FHIP1B, PPP1R35, ADCY4, FNDC3A, CLK4, LENG1, MVD

Column: pcbi.1010761.s009.xlsx-Endo_GEMs-V2077
Genes (28): LGALS7, CHRNE, NR2C2, CAVIN1, CHN2, EAF2, ZNF527, RC3H1, FBXL4, ABHD13, ABCB4, PRKX, ATP6V0A2, AP1M1, NPIPA1, STAT2, CWF19L2, LMNB1, SNRK, SGK3, IFITM1, TPCN1, FAM193B, ZNF703, ZNF107, CPQ, FBXO31, ZNF567

Column: pcbi.1010761.s009.xlsx-Endo_GEMs-V2078
Genes (29): REV3L, ID2, S1PR1, TOM1, BLOC1S3, HYAL2, ANKRD27, CLEC14A, INTS15, CNOT10, CEPT1, R3HCC1L, DMXL1, KLHL3, ZNF410, ABCD1, OPN3, ZNF180, CCNG2, PLAGL1, USP9Y, RAB2B, EIF3C, SELP, BICD1, PLCE1, MED13, BTN3A3, ARHGAP27

Column: pcbi.1010761.s009.xlsx-Endo_GEMs-V2079
Genes (27): CTDP1, CSTB, TMEM135, CA11, GLUL, S100A13, ARRDC2, NOL10, SETD5, ZBTB35, CHM, MDM2, CASP10, ZNF362, BOLA2B, XPC, MON1B, UACA, MAP3K7, ZSCAN16, AP3M2, DUSP5, PRKAG2, ZDHHC17, CNOT4, GPM6B, ARB2A

Column: pcbi.1010761.s009.xlsx-Endo_GEMs-V2080
Genes (26): VTI1A, CTSC, MED13L, WDR5B, MAP2K7, PGF, ATP6V0A1, ADAM19, PATZ1, ZNF506, OLFML3, PLEKHG2, SLC2A13, ASPHD2, AGO1, PRRC2B, ZCCHC3, CCL2, ZBED6, GAB1, ZFR, IL4R, ZNF512, GPR15LG, B4GALT5, NUPR1

Column: pcbi.1010761.s009.xlsx-Endo_GEMs-V2081
Genes (27): DCAF8, OSBPL10, RPS6KA4, BDP1, CPNE8, ZNF324, AGO3, TRAF3, YBX3, CAVIN2, KIF19, TOR1AIP1, NOMO3, ELK4, ZNF559, VPS33B, DUSP28, FMNL3, OTULINL, MCM3, LGMN, MXRA8, MEF2A, AKAP11, C5AR1, PMP22, SFMBT2

Column: pcbi.1010761.s009.xlsx-Endo_GEMs-V2082
Genes (26): RFX1, CLEC2D, MPV17L, NGDN, PRR14, MSMP, ABCD4, FHIP2A, ETV1, SH2B3, MMGT1, PLAGL1, QRICH1, DXO, MAP3K1, TRAF6, CCDC30, VPS45, GPALPP1, PLCG1, SGF29, DAB2, RPGR, TBC1D10B, BRAF, NLRX1

Column: pcbi.1010761.s009.xlsx-Endo_GEMs-V2083
Genes (27): ZNF790, C18orf32, LILRA2, PHTF2, FAR2, SRGAP3, CRADD, TCF7L2, CH25H, SNX9, RNFT1, SLC2A4RG, ACTG2, HPS4, ZC3H7A, USP38, ZNF525, ZNF624, HYCC1, DDX51, USP36, LENG1, RCOR1, HVCN1, PDLIM4, ZNF738, MAOB

Column: pcbi.1010761.s009.xlsx-Endo_GEMs-V2084
Genes (26): ECHDC2, TNFAIP6, SNX27, DEPDC5, CD68, ZNF385D, UBE2G2, TCF7, CENPW, GGA2, SETX, RGS5, SNCA, CCL2, LEF1, MMP13, STXBP5, TMEM62, LAMC2, TMEM244, MICAL2, NFATC2IP, NOL12, ABHD2, LYRM9, MSL2

Column: pcbi.1010761.s009.xlsx-Endo_GEMs-V2085
Genes (26): ARL11, KCNMB3, NNT, LUM, UBE2V1, ABHD3, MAP3K10, OTUD1, BST1, SEC24A, UBR3, RFTN1, TMEM40, VEGFA, USP25, LDLRAP1, HEMK1, SOCS5, ERGIC1, NAA25, RNF122, NPRL3, MALL, CD55, SLC8B1, SOX9

Column: pcbi.1010761.s009.xlsx-Endo_GEMs-V2086
Genes (28): ZNF570, SCAF8, TASOR2, CIART, RC3H2, POLD4, IFI44, ABR, C1GALT1, PPP1R15B, TET2, SUPV3L1, EMSY, PIGB, DNASE1, ZNF181, RNF144B, DTNBP1, CAPN3, ZDHHC7, GPR155, TIGD1, CRLF3, CHRNB1, RGP1, CHST15, FHIP1B, SLC38A9

Column: pcbi.1010761.s009.xlsx-Endo_GEMs-V2087
Genes (27): MCF2L2, LPCAT1, U2AF1, CCND1, OAF, FAM117B, PTPN9, STX3, FXYD1, MLLT3, ZNF275, PHACTR4, USP7, SNRNP48, MRTFB, U2AF1L4, COL7A1, RNASE1, GTF2B, NF1, DAB2, MAP2K6, DHX37, SPHK1, SYNE1, EXOC4, MILR1

Column: pcbi.1010761.s009.xlsx-Endo_GEMs-V2088
Genes (27): MCM9, CTSB, PGAP6, MDC1, STXBP5, HSPA2, BLTP2, ATP1B3, PIK3CB, AGTPBP1, TASOR2, CSF1, KLF5, TMEM255B, APOLD1, TMEM161B, RC3H1, SYNGAP1, ARHGEF9, FANCA, SPG11, LEMD3, PLB1, SMAD3, C2CD2L, PGPEP1, CCDC126

Column: pcbi.1010761.s009.xlsx-Endo_GEMs-V2089
Genes (25): ZNF506, YTHDF1, KDM6B, DUSP1, ACBD4, MYC, CCDC174, MARCKS, TUBA1A, TAF8, WDR83, DCUN1D1, NUP160, TBPL1, TOP2B, GNA13, SENP1, ZNF83, R3HDM1, BTLA, LRP3, SPRTN, PRCP, MTUS1, MGA

Column: pcbi.1010761.s009.xlsx-Endo_GEMs-V2090
Genes (28): TNKS, NRGN, BCO2, SLC25A42, CEACAM1, NPEPPS, EHMT2, TNNT3, TNFRSF11B, TRRAP, STK24, SETD7, CCDC142, SETDB1, APOBEC3D, JUN, SKIC2, OSBPL5, ZNF568, XPA, IL32, NFKBIA, COL1A1, ZNF525, ZNF692, TSLIG2, POU2F1, BGN

Column: pcbi.1010761.s009.xlsx-Endo_GEMs-V2091
Genes (29): HDAC10, KCNK5, CHD8, KIF3A, RAP1GAP2, FANCA, TPCN2, SLC40A1, DLG1, KRT7, PYGL, RCAN2, NRDE2, ZNF780A, SFRP4, CNR2, SUPT3H, SFMBT2, KLHL27, TGFBR1, MMGT1, CEP162, SRBD1, SLC20A1, DNASE1, PCNX4, ZNF507, SLC71A2, PRRT3

Column: pcbi.1010761.s009.xlsx-Endo_GEMs-V2092
Genes (27): ERMAP, RAD1, USP20, GRN, TP53INP2, CTSZ, MAP4K4, KDM2B, KRI1, NR2F2, PDS5A, UNKL, MZF1, PPM1K, PHF2, TMEM176B, TBC1D20, HSPBAP1, SFRP2, YPEL1, SELENON, UBR1, CD59, C1orf174, ARRDC2, RASSF3, TRIM4

Column: pcbi.1010761.s009.xlsx-Endo_GEMs-V2093
Genes (27): ETV6, ZNF7, ATP6V1A, SYNJ1, FBXO38, ARID3B, NOL4L, CHMP6, CSNK2A2, NID1, ARHGAP27, FAM13A, LRRC32, GMIP, ACOX1, TUBB, HERC4, CXXC1, ZNF16, GSPT2, MAGEH1, NEMP2, LTF, CLSTN1, STK38L, CAV2, TRAPPC11

Column: pcbi.1010761.s009.xlsx-Endo_GEMs-V2094
Genes (25): NPEPL1, ZNF527, RPP21, LEMD3, SRGAP2B, WDR37, CEP295, DISC1, TSPAN13, EEF1G, APOD, TNKS, CSTB, AARSD1, HOXD9, DCLRE1C, SNX30, GPALPP1, PILRA, TRIM5, DOCK11, ZDHHC1, UFL1, ADPRM, CPT1A

Column: pcbi.1010761.s009.xlsx-Endo_GEMs-V2095
Genes (29): ZNF790, CRIM1, INPP4A, KDM2B, NOMO1, PRPS1, STK32C, PTGR3, PUS7L, DDX10, ZNF592, PIK3C2A, STAB1, HSDL1, GABARAP, TAPBPL, ABI3, ZBTB24, TRMT10B, TANGO2, RAD51B, CLCN7, ACOX1, CCDC142, HES4, CASP10, SEL1L, TMF1, DHX30

Column: pcbi.1010761.s009.xlsx-Endo_GEMs-V2096
Genes (25): ZNF487, CEP120, CCDC14, JUNB, MEST, TBC1D25, RPS27, UBE2W, NEK4, ETV2, ATXN1, ARSA, TLE3, METTL22, ZSCAN5A, PEX6, EMP2, TCTN3, ZNF638, HYCC2, USP47, TMEM245, TPK1, R3HDM2, PPM1D

Column: pcbi.1010761.s009.xlsx-Endo_GEMs-V2097
Genes (27): CORO1C, FMOD, GNAQ, ABCC1, IGF2R, CPNE8, U2AF1L4, RALGDS, DDI2, PTAR1, SP1, PRPF3, GSN, TUBGCP6, RDH13, ALG12, R3HCC1L, CYP4V2, LPGAT1, TPCN2, CEP85L, TPM2, HAVCR2, TTC39B, DCAKD, TOGARAM1, ZMAT3

Column: pcbi.1010761.s009.xlsx-Endo_GEMs-V2098
Genes (24): POU2F1, HUWE1, APOC1, FDXACB1, SLCO2A1, PXDN, EXOG, ARRDC2, GOLGA8B, TCF7L2, AKR1C3, HEXD, RPS3, SUCO, CPSF7, TFEB, BCLAF3, FOXJ2, TTC39B, SEL1L, SFR1, NPRL3, VCPKMT, FAAP100

Column: pcbi.1010761.s009.xlsx-Endo_GEMs-V2099
Genes (27): TUBB, UBE2C, DPYSL2, XPO7, TPPP3, COL13A1, CCDC80, CHFR, UBE2V1, KLHDC4, AHR, GPHRB, ORAI2, ACP3, YOD1, ITGA2, CDC42EP4, ARL17A, KPNA2, NBAS, MIEF1, TPCN1, POLR1F, CSF2, UAP1, SCPEP1, METTL3

Column: pcbi.1010761.s009.xlsx-Endo_GEMs-V2100
Genes (28): KMT5C, ERAP1, MON1B, TMOD2, BICD1, UFL1, GDF10, OSBPL5, PPP1R12C, SAMD4B, ZNF554, TSPYL2, CLDN11, YY1AP1, PIGN, IL17RA, B4GALT1, ZNRF1, ZNF726, DYRK1B, RPAP2, HSPBAP1, PIK3AP1, CA5B, SLC36A4, SLC7A11, CD34, AQR

Column: pcbi.1010761.s009.xlsx-Endo_GEMs-V2101
Genes (27): SPSB2, SNX22, PTPN9, UBE2S, N4BP2, DMXL1, ZCCHC10, SIK3, NAMPT, DRAM1, CHSY1, NEU1, MYL11, SERPINI1, ATP6V0A2, ARPIN, PDPK1, INAFM1, GNG11, AP1G1, NSMAF, BRAF, MDM4, URGCP, SPRR1B, NRP2, KLHL20

Column: pcbi.1010761.s009.xlsx-Endo_GEMs-V2102
Genes (24): MED29, YY1AP1, MIIP, ERMP1, JARID2, VCAN, MAP3K10, ANPEP, TNFRSF12A, STK32C, NCALD, DIS3, MT2A, MTMR9, VPS26B, INPP5A, ADAM15, RALGAPA1, FAM174B, HSPA1L, SLC38A12, UBE2V1, DGKH, FOXK2

Column: pcbi.1010761.s009.xlsx-Endo_GEMs-V2103
Genes (25): EDN1, GIMAP7, LPIN2, PAQR6, SLF1, SCAF8, PLAGL2, CDK13, GTF2H2, GTPBP1, TRRAP, INSR, RBSN, RPS6KA4, ZNF606, YLPM1, MAP3K1, KDM2B, ZMAT1, GATAD1, SBF2, TNRC6C, ATF7IP2, ZSWIM4, NR2C2
